Paper: PMC6868235
Source: Rummagene, which extracts columns of genes from supplementary tables. Genes are given as human symbols even where the study used another organism, and not in the table's order.

Column: 41598_2019_53445_MOESM1_ESM.docx-0-Gene; 41598_2019_53445_MOESM1_ESM.docx-1-Gene; 41598_2019_Article_53445.nxml--Gene
Caption: and samples which were closely related (based on identity by descent (IBD) cutoff of 0.**1**  Supplementary info
Genes (5): CDYL2 SPATA3 GPER1 PARD3B MST1R
